Paper: PMC9128552
Gene lists read by software from the paper's tables and supplementary files (Rummagene). Names were converted to human gene symbols, whatever the organism studied; row order is not kept.

Column: DataSheet_1.doc-1-ID
Caption: had been followed up for more than 1 month. Clinical characteristics are summarized in **Table S1**  Click here for additional data file
Genes (10): AMH, FOXD1, IGFALS, IL12B, LHX1, MC5R, MT3, PXDNL, SORBS1, TP53AIP1
